Paper: PMC2738873
Gene lists read by software from the paper's tables and supplementary files (Rummagene). Names were converted to human gene symbols, whatever the organism studied; row order is not kept.

Column: v1.xml-Table_1-Homodimers
Genes (6): ACKR1, CCR2, CCR5, CXCR1, CXCR2, CXCR4
